Paper: PMC12830825
Gene lists read by software from the paper's tables and supplementary files (Rummagene). Names were converted to human gene symbols, whatever the organism studied; row order is not kept.

Column: 41598_2025_Article_33202.nxml-Table_2-Function; 41598_2025_Article_33202.nxml-Table_3-Unnamed_0
Genes (10): ATP5PF, F10, F11, F12, F2, F3, F5, F7, F8, F9
